Paper: PMC9285394
Gene lists read by software from the paper's tables and supplementary files (Rummagene). Names were converted to human gene symbols, whatever the organism studied; row order is not kept.

Column: ECI-52-0.nxml--Gene
Caption: tunica media. In contrast to TAAD, little is known about genetic causes of AAA. **1**  Overview of known genetic causes of familiar TAAD and the affected processes within the aortic wallACTA2MYH11PRKG1MYLKFBN1 (Marfan syndrome)TGFB1/2 (Loeys‐Dietz syndrome)SMAD4COL3A1 (Ehlers‐Danlos syndrome type IV)LOXMFAP5FOXE3
Genes (8): MFAP5 FOXE3 LOX MYLK MYH11 SMAD4 PRKG1 ACTA2
